Paper: PMC9954018
Gene lists read by software from the paper's tables and supplementary files (Rummagene). Names were converted to human gene symbols, whatever the organism studied; row order is not kept.

Column: cancers-15-01198.nxml--Gene
Caption: Figure 5A. The genes, their physiological function and role in tumorigenesis is presented in **Table 1**  The genes that are transcriptional targets of AR [29] found to be downregulated upon VNPP433-3β treatment as revealed by RNA sequencing. All genes except NKX3-1 play crucial role in tumorigenesisKLK3KLK1KLK13NKX3-1DHCR24DBIMMP16FKBP5ALDH1A3BCHEABHD2SORDABCC4BARD1TMPRSS2FN1MYC
Genes (17): ABCC4 ABHD2 ALDH1A3 BARD1 BCHE DBI DHCR24 FKBP5 FN1 KLK1 KLK13 KLK3 MMP16 MYC NKX3-1 SORD TMPRSS2
